Gene lists read by software from the paper's tables and supplementary files (Rummagene). Names were converted to human gene symbols, whatever the organism studied; row order is not kept.

Genes (7): HNRNPDL, ATP6V0A1, CLTB, ISCU, L1CAM, ABI2, NEO1
Column: 41467_2025_64063_MOESM1_ESM.pdf-31-Unnamed_0

Genes (6): AP1G1, CEP83, L1CAM, ANK3, MEAF6, ABI2
Column: 41467_2025_64063_MOESM1_ESM.pdf-35-Gene_Symbol

Genes (101): ZFAND5, KIF23, CENPO, ANKRD17, RBM5, PAM, MELK, RNF146, POLE2, VAV2, EML4, SMPD4, NCOR1, ACAA1, PPHLN1, BOD1L1, LRRFIP1, MLXIP, MMS19, TCERG1, RPS24, PUF60, PKP4, SULF2, NONO, ZNF195, ZMYND8, PPP1R35, APBB2, TRIM26, COX20, RAB9A, TRIM65, ESYT2, SMG7, NCOR2, PFDN1, SPEG, KIF21A, TFDP2, PALM2AKAP2, EXOSC9, CKLF, WNK1, MYNN, FBXO44, ZFAND1, ZNF207, SPTAN1, GPBP1, SYNGAP1, CSNK1D, PPP2R2B, ACIN1, TACC2, MRPL22, SZRD1, ARHGAP12, BCL9L, ZNF146, NEK3, EIF4A2, LBR, SLC9D1, ACSL3, HRAS, RPE, BAG6, MAP4K4, RNF34, CPT1C, RALY, SUGT1, EIF4H, PCM1, MRRF, RBIS, CCNL1, BIN1, TRIM37, RAB11FIP1, LTBP4, ZNF561, CPNE1, RNPS1, ARNT, HDAC7, SETX, STX3, FLVCR1, POLDIP3, SAMD4B, SGO1, CLSTN1, APIP, CHID1, PBX1, UQCC6, MIIP, EBPL, LIMK2
Column: 41467_2025_64063_MOESM6_ESM.xlsx-ZMYND11_homo_KO_ESCs_DAS_events-GeneID; 41467_2025_64063_MOESM6_ESM.xlsx-ZMYND11_homo_KO_ESCs_DAS_events-geneSymbol

Genes (11): ZRANB2, EIF4A2, TARS2, EIF4G3, PLPP1, ZNF207, SULF2, RBIS, SPEG, IMMP1L, MAP4K4
Column: 41467_2025_64063_MOESM6_ESM.xlsx-ZMYND11_het_KO_ESCs_DAS_events-GeneID; 41467_2025_64063_MOESM6_ESM.xlsx-ZMYND11_het_KO_ESCs_DAS_events-geneSymbol

Genes (467): CENPK, KIF1B, HYCC1, MEAF6, CUX2, LSAMP, MYEF2, GLMP, EXOC1, NOD1, RELCH, KATNAL2, RNF34, TMEM131, FLRT3, FIBP, NCAM1, DICER1, ABLIM1, IGF2BP2, JAKMIP2, KALRN, PBRM1, ZNF266, MMAB, EDEM3, CERS6, FBXO38, GORAB, CBR4, ABI2, GLIS3, SLC25A25, CTDP1, TPP2, CASK, CACNA1G, SLC36A4, SMARCC2, DEDD2, AFDN, DNM1L, ITGAE, TRAPPC6A, KLHL24, CHID1, ARHGEF7, PLOD2, RSPH4A, PAK4, ITGA2, PLEKHA1, CENPE, UAP1, CAPN7, BPTF, PACRGL, SSBP2, SAP30L, PCM1, PGPEP1, DCTN1, LRRCC1, KHDRBS3, KIF13A, PXDN, TNNT1, ALG11, ADAM23, PLEKHB2, RNF175, ABI1, CLTB, TBC1D22A, LTBP1, CDC14B, LRCH3, TENM4, PUM2, ACAP2, TTLL12, MECOM, PBX1, TIA1, CDCA7L, PDCD10, TCFL5, NCOA5, SNAP47, BTN2A2, KCTD6, CARD19, TENM3, MYO18A, EZH2, CRYL1, SIPA1L1, NPHP3, PHF21B, DYNC1I2, EGF, PMM2, PLEKHG4B, GOLIM4, DNAAF11, KHDRBS2, CTTN, TCF12, ARRB1, EXD2, IFTAP, FKBP7, MANBA, AKAP8L, BRD8, DOK1, OSTM1, SLC41A3, ARL13B, PYROXD2, LMTK1, PPM1K, EPB41, ZNF568, NDE1, SLC25A36, EXOSC9, PI4KB, ZNF559-ZNF177, ZFTA, MAD1L1, C2CD5, BIN1, UBE2K, FMNL3, SAAL1, ATP11A, VPS41, WASHC5, CHPF2, STYXL1, MAP2, FHOD3, SLC15A4, FAM13B, DEF8, CHD6, LRIF1, ZNF195, DZIP3, EIF4G1, KARS1, TMEM135, MRPS28, PPOX, SENP6, VWA3A, PPP3CC, ZNF519, STAU2, MARK2, CHD9, PTPRD, KIF21B, APOO, ANK3, FAM171A1, AFTPH, CRTC2, FAM222B, AGTPBP1, NF1, C20orf96, EVI5, EPB41L3, SETD5, KIAA0408, PFKL, ANKLE2, LRRC37B, SLC9A7, ZGRF1, GIPC1, CLASP1, PIGG, ARAP1, CDK5, CD74, PTK2, KTN1, ARID1B, SLC13A3, RNF38, GAK, CCNL2, AP1B1, NUDT9, KANK4, ELAVL2, RBM39, AGAP3, LRRFIP2, REPIN1, CEMIP2, EBPL, UBE2V1, MRPL32, POLR2D, PLEKHM1, ABRAXAS1, DNM2, FLNA, HECTD1, BAZ2B, DENND6B, SUN1, ISCU, ZC3H11A, GPBP1, SUPT3H, DONSON, NASP, MEGF8, TRMT2B, GINS1, PLEKHG3, EML1, KIDINS220, HGSNAT, ATP6V0A1, ARL4A, NFYA, AP1S2, CARF, USP47, CEP83, SPIDR, CHKA, KCTD20, AKT1, MAPKAP1, PPP3CB, GGA1, MRM2, GPSM2, AP1G1, MPZL1, CPLANE2, CASTOR1, DDX42, ADGRA1, WAC, TIAL1, CPTP, MSI1, DLG1, DCAF8, TNRC18, EHBP1, CREB1, NIPBL, TM2D3, EHMT2, SNRPA1, SSC4D, ENOX2, TMEM225B, NAV1, MBD1, RBM10, PACSIN2, SAXO4, ZMYM5, CSNK1G3, RASSF4, TOX2, HEATR5B, RFX3, SENP7, MAPK9, IFT122, TMEM126B, MADD, FSD1L, ZNF608, SYTL2, TTC14, ST7L, RAI14, TRIM5, MMS19, ZDHHC20, SEC16A, PITRM1, FAHD2B, SALL4, KIF21A, NOTCH3, NCOR2, IFT172, PDLIM5, ZNF461, RNF146, STX2, DMWD, MAP3K7, TPST1, NRXN2, WIPI2, SLMAP, WASHC3, TRIM37, ODAD4, NEO1, SPECC1, FERMT2, P4HA2, NOL8, ZNF329, ATF2, RSRC2, PTPRS, AFAP1, BCLAF1, RBM25, ATG13, DST, ATP11C, DDX46, EML4, CACNB1, CAPRIN2, SULT4A1, ARHGEF40, ZNF584, NPHP4, NME4, DMTN, GYG2, EXOSC1, TCERG1, DCTN4, TACC2, CLYBL, NCAPG2, JAG2, BBC3, TOP6BL, DIS3, SYNGAP1, RBM5, GPRASP1, MYL6, PARL, APBB2, REPS1, PER3, KIAA0319L, FBLN7, PPFIA4, NFASC, NUP42, CD47, ALG8, NECAB2, TRIM35, GIT2, HNRNPDL, RBIS, MPP3, L1CAM, LEMD1, SYNE2, PPIP5K2, PTPN13, ADNP, EPB41L1, TMEM263, MXRA7, TJAP1, RAD17, TSPAN11, ZSCAN29, SNAP23, PIAS2, TRIP12, ACAD10, P3H3, SEC24C, SEC13, ARMC10, NUMB, TCF20, DCUN1D2, HIPK3, PNPT1, CTNND1, ASPSCR1, PDCD4, TMEM38B, FAN1, MFNG, SLC66A2, REEP6, SPDL1, GNG2, CCDC157, DTNB, FLOT2, NGLY1, RUFY1, WASHC2A, PPFIA3, SEMA6D, TM7SF3, XPO6, ORC4, POLL, SYNRG, ACBD5, MAGI1, ZFAND3, FBN3, LARP4, GPBP1L1, EFNA5, CLASP2, ODF2, MON2, GALNS, EME2, SPRING1, ASB8, FNIP2, DHRSX, AXIN2, VCF1, RMP64, DAPK1, SPTAN1, SPATA6, CNTFR, DGUOK, APLP2, RAB11FIP5, LUC7L, TMTC3, MSL1, ST3GAL2, SLC35B3, DNAH1, FRMD4A, AKAP11, SULF1, NKAIN1, WDR11, HERPUD2, PRKDC, ERLEC1, CLSTN1, PPFIA1, FBXL4, APP, SCARF2, TPCN2, NCOA2, FAM168A
Column: 41467_2025_64063_MOESM6_ESM.xlsx-ZMYND11_homo_KO_NSCs_DAS_events-GeneID; 41467_2025_64063_MOESM6_ESM.xlsx-ZMYND11_homo_KO_NSCs_DAS_events-geneSymbol

Genes (762): SLC37A4, WASHC5, ARHGEF12, NT5C2, SMAD2, CCDC157, WNK2, FAM168A, GEMIN6, RETREG3, TRIM59, MRPS18C, N4BP1, TBC1D22B, TFPI, AHDC1, ROGDI, SMAD5, MLLT10, NLRX1, DCPH1, FGFR1OP2, ANKIB1, KCTD17, APEH, AUTS2, GPBP1, ZNF146, SMPDL3A, SIPA1L1, C19orf12, TRIM35, GPR157, FAM76A, ABI1, CTC1, PPP3CB, KIF13B, SSH1, IFT54, PDE6B, CDC16, METTL22, HIRIP3, NVL, RAI14, CADM1, REPIN1, PXYLP1, PTPN5, SIM2, GRB7, MAP7D1, ERLEC1, MADD, INTS9, POLG, CHID1, GCNT1, MYEF2, PHLPP2, PCGF2, BPTF, BCLAF1, CYREN, PRKAA2, SPIN3, MRPS28, CMC2, MRTFA, EML4, TRMU, EDEM3, IQCE, SYCP2L, HSF2, TFIP11, CREB1, TPP2, PBX4, MAEA, PINX1, DNAAF11, MAD2L2, MRNIP, ADAMTS13, UBXN11, IRF2, CHPF2, SREK1, KANSL2, ANO6, GYG2, SNAP47, SLC35B3, TBC1D5, PAK4, HYCC1, TOP3B, ST3GAL2, NBPF1, ZNF821, GOLGA4, HEG1, CHD9, ADPGK, ZNF75A, FGD4, PIEZO2, PAN3, ZNF614, IST1, ATXN2, FERMT2, ELP3, SULF1, ZBTB43, ANK3, MAPK10, ZNF708, BTN2A2, MOSPD1, NSUN3, RPS6KC1, ZNF644, KAT5, TRDMT1, SUPT20H, FNTA, ZNF275, C2orf15, CDK5, BRSK2, DOK1, ZMYND8, INPP4A, CPT1B, RERE, BMP1, CENPE, ARL13B, CHGA, GOLGB1, NIN, BRD8, AKR1A1, PARD3, AFDN, GATAD2A, MBD1, DENND6B, RPAIN, GREB1L, SYNRG, LAMTOR3, ANKHD1-EIF4EBP3, FKBP7, RBM23, LEMD1, BLTP1, HYLS1, SFXN1, ACSF2, GUCD1, ZNF558, PROSER1, MARK2, TTLL12, PLEKHA6, YLPM1, DDX31, TIAL1, IKBIP, ZNF608, MTX3, SLC37A1, PICALM, FRMD8, DNASE1, GPR176, NPHP3, FAM131A, AFAP1, RBIS, U2SURP, ZGRF1, MRPL43, TENM4, SNAP23, TCERG1, TRIM26, PLEKHA4, CTNS, USP28, TTC3, ADGRA1, CFAP119, TAPT1, APIP, FLVCR1, DDX42, FRMD4A, DAPK1, NKD2, COP1, RCOR3, FBXO16, UBAP2, TSPOAP1, AP1G1, SIK3, ZNF195, SUZ12, PI4KB, RAB9A, DNAJC25, PTPMT1, MNMIP1, ARID1B, WASHC4, MVK, UBE2B, TCOF1, TPST1, ARHGAP17, NEK3, EML1, SUMF1, ARAP1, ZNF266, RPRD2, ARHGAP39, FMNL3, PPP4R3A, HMGXB4, SRRT, OCRL, SNAPIN, AXIN1, VEZT, RBM39, PRR5, MIA2, NEURL4, CTNND1, ABCD4, NBPF9, PPP6R2, SEC16A, THTPA, AP1B1, SPOP, NAXD, SENP5, MEAF6, ECT2, EFR3A, R3HDM1, RPTOR, PLEKHG3, CERT1, FAM222B, RHOT1, LEF1, ERBB2, MTMR3, ZNF875, CEP164, ESYT2, RO60, RWDD1, SLTM, GBA2, KMT2D, KCTD20, MTDH, BCL2L13, NCOA1, IFT88, B4GALT6, RSPO1, METTL25B, NUP42, KLHL24, NUDT9, MOV10, ZNF43, SHF, TMEM165, PMM2, CLK4, ZNF256, SLC66A2, MTUS1, MEIS2, ZFYVE16, TMEM263, CLHC1, HIPK3, EXOC1, ARNT, PAAF1, RLIG1, RWDD3, GTPBP10, STPG1, CHAF1A, TPD52, NCOR2, ARHGAP12, WAC, CASTOR1, YIPF1, TRAK2, GRIP1, NKAIN1, TBC1D31, DEDD2, PTS, SPDL1, IP6K1, TTLL3, TRPC1, AURKA, PWWP3A, SVIL, ABI2, CHD1, TCF20, DNALI1, TOP6BL, RDH13, VPS26C, ASCC2, ARL1, BYSL, PLAG1, VCF1, GIGYF2, ZCCHC14, ENOSF1, AGPAT5, SFT2D2, BRD1, EIF4H, DEMA1, PLEKHB2, UBN1, CHST11, PACRGL, ZNF76, CES2, TMEM134, WDR86, RFFL, BANP, GCLM, KMT2E, MON2, FAM227A, TPD52L2, LRRC49, CHKA, EXOC7, CEP41, DHX34, PLAGL1, MAGI1, HNRNPD, PNPLA8, SEC13, ANKLE2, HMMR, POMT1, ECHDC1, ZNF26, STAG2, PEX3, CASP6, RFX2, EPB41L3, PTPN4, NME4, NIPA1, PUF60, PRKD3, CLASP2, NUDT22, HARS2, PUM2, AXIN2, ZNF512, MED31, TENT4A, KCTD6, GPRASP1, ECD, WDR11, TEX30, THNSL2, LMAN2L, UAP1, PARG, APP, HPS5, MANBA, ACIN1, CC2D1B, ADNP, ZNF680, TBL1X, IDI1, PCGF6, DNMT3A, PPFIA4, BCORL1, CLASP1, RSRC2, PCMTD1, GPCPD1, KLHL8, RPL7L1, ATP6V1H, SLC71A2, ZNF568, WNK1, MRPL16, EZH2, PDCD4, LARP4, PLXNB2, GIPC1, NPIPA1, FEZ2, MARCHF8, ZNF786, CD151, HRAS, ZNF185, JAKMIP2, IFT56, SPRING1, ARHGEF1, FSD1L, RBM10, STRN3, TMEM131, TP53INP1, MFF, DHX33, METTL13, ZNF584, IPO9, RBM4B, PCM1, PRMT9, PITRM1, GPATCH11, KIF21A, TTI2, TJAP1, CEP95, HSD11B1L, KIRREL2, POFUT2, OXR1, FAM114A1, LUC7L3, SMAD4, SLC38A2, CAMK2G, NPHP4, VAPB, ZNF516, STIL, MXD3, NRXN2, ATP9B, ZNF507, SHC1, QTRT2, OSTM1, ZNF519, TSSC4, SCMH1, HERPUD2, RASSF4, ZC3H11A, ANKRD12, ACADSB, RAB1A, AZIN2, MCCC1, ARHGEF7, EGLN1, ARHGEF40, CARD8, AKAP8L, PPP4R1, PPM1K, ZFAND5, TNRC6C, USP12, IQSEC1, BLOC1S6, SEC24C, MAP3K3, CARD19, HMGCL, CD200, TIMMDC1, RIF1, KLHDC8A, ITGA2, MAPKAPK5, GSTO2, ATR, RTN2, FNBP4, ZNF138, FHOD3, SPATA7, POGZ, YTHDF3, BRPF3, ZFPM1, C3orf18, RUFY1, ZFTA, SAXO4, CAPN15, CPTP, TASOR2, DCUN1D5, NCAPG2, DDX19B, PDCD10, LRIF1, LZTR1, ANKRD13D, AKIP1, SMG7, ANKRD17, METTL5, ZCCHC10, DNMT3B, SUN1, CHD1L, KIAA0408, USP10, QRICH1, CENPO, SBF1, ITGAE, PDS5A, NGLY1, PGPEP1, TEPSIN, CRAMP1, NOTCH3, USP32, PTPN13, MECOM, HDAC7, ACTR3B, DCTN4, LSS, LRSAM1, LIN9, GPSM2, USP8, SNRNP70, SH2B1, DNAJC13, TENM3, ABHD18, CUL2, PDPR, CASP3, SUGP1, ANKRD26, RANBP10, DYNC2I1, SRPK2, PRSS27, KIF23, MEF2A, TMEM184B, KIF13A, ENTPD6, CLIP1, FZD3, ZNF638, ABCA1, PHF8, SLC33A1, GLCCI1, TSPAN11, CAPN7, PPP6R3, SOS1, NCOA5, ARMC10, TMEM126B, SLMAP, CPLANE2, FBXL3, FBXW11, ODAD4, DYRK4, DPYSL4, PARPBP, EPHA2, CDC14B, EYA4, SMAP1, CCDC138, MYO18A, NCALD, TMTC3, PKD2, ELAVL2, SPOUT1, NOL8, TNIK, GOLT1B, SRSF6, EPS15L1, ACSF3, HFM1, THOC5, FAM13B, MAGOHB, ARMC8, SYNGAP1, DYRK1A, TMEM255A, MTMR2, ACBD5, UCKL1, ZNF142, KIAA0319L, RBM25, MTMR14, PLEKHM1, MTF2, ZNF148, ABHD6, UBP1, DLGAP5, KLHDC10, OTUD3, NSG1, WDR90, TOM1L1, ATG16L1, UCHL5, EXD3, CLCN3, SCARF2, TACC2, KDM4C, LOC102724159, ABLIM1, ITSN1, GTF2H2C, CEP57, KTN1, PRR5-ARHGAP8, MIX23, LIG4, RNF34, DCLRE1B, OXNAD1, NUMB, HMGCS1, UBE2A, TAF1, RGMA, ZNF92, IGF2BP2, GTF2H3, PRKRIP1, CRELD1, IDE, CCDC92, ISLR2, SHPRH, NADSYN1, SLC4A7, USP21, TRAPPC12, FAM53B, GPBP1L1, POLD1, ZNF880, HNRNPAB, FAM13C, WDR35, CCNL1, CEP43, GOLGA3, MYO5C, PLEKHA3, SLC25A36, SMN2, HECTD1, ENTREP3, GGA1, MGRN1, SLC25A25, PPHLN1, TIA1, SALL4, PDSS1, LRP12, TMEM234, CSPP1, POLL, AFF4, UBE2J2, LRRC27, TMEM53, CENPU, TM2D3, USP15, SAMD4B, BCL9L, SIRAL1, DMXL2, PACSIN2, SPTAN1, DNAAF9, ATF2, MPDZ, ZNF711, ZNF268, PIK3C2A, FBRS, ARL4A, IPO11, NSD3, ZMIZ1, PXN, TNRC18, GNPAT, POP5, ELMOD3, RBM5, IMPA2, MOGS, ZNF140, SPATS2L, MEGF6, AZIN1, GINS1, POLE2, CCSER2, ZNF664, MAZ, KALRN, LRRC42
Column: 41467_2025_64063_MOESM6_ESM.xlsx-ZMYND11_het_KO_NSCs_DAS_events-GeneID

Genes (763): IKBIP, ODAD4, CHST11, ARHGEF7, TACC2, PDCD10, HNRNPD, CERT1, AKR1A1, RBM39, CHID1, TTLL3, AFF4, FRMD8, PACSIN2, UBE2B, ARHGAP12, SVIL, DNAJC25, NLRX1, SEC24C, ZNF821, MGRN1, ITSN1, MAD2L2, SHPRH, HIRIP3, UBP1, ZNF680, KLHDC8A, NEURL4, BCL9L, PRSS27, GINS1, ENTREP3, MAP7D1, ZNF268, ZNF708, EXOC7, NCALD, POP5, CC2D1B, SBF1, TNRC18, TNRC6C, TJAP1, YIPF1, ABHD18, FAM13C, ARL13B, ZNF148, ADNP, FBRS, MPDZ, MRNIP, ZNF558, MIA2, KTN1, ARL4A, KALRN, ANO6, RAI14, THNSL2, MEGF6, ABI2, USP12, ABCD4, ZNF638, EXOC1, ZNF507, PDE6B, LRP12, CENPO, RFX2, ZNF256, ZFPM1, GCLM, UCHL5, PPP4R1, ZC3H11A, SAXO4, SH2B1, GPBP1, ZNF26, WDR35, ZMIZ1, GIGYF2, TCOF1, YLPM1, PRKD3, SLC25A36, PAN3, ZNF512, PI4KB, SHF, DDX19B, KDM4C, LZTR1, SPIN3, MTMR2, KMT2D, NADSYN1, IDE, PLEKHG3, MTMR14, FEZ2, CRELD1, ZNF138, SRSF6, ZNF711, GBA2, NOTCH3, UBE2A, ANKRD17, RFFL, PACRGL, MANBA, POLD1, FAM53B, MRPS18C, CAPN7, CLHC1, GATAD2A, DYRK1A, ZNF195, PPP6R2, RSRC2, DLGAP5, GSTO2, KMT2E, NRXN2, DYNC2I1, FZD3, MAGOHB, DCTN4, FBXW11, IPO9, SMPDL3A, FHOD3, UAP1, NAXD, IFT88, TBC1D5, RASSF4, FGD4, MLLT10, PDSS1, SENP5, SIM2, TAPT1, SCARF2, ABI1, SEC16A, NSG1, TCERG1, PUM2, THTPA, GPBP1L1, CCDC157, MIX23, EML1, U2SURP, RIF1, MAP3K3, PDPR, EPB41L3, CHPF2, POLG, ARHGAP39, SUPT20H, AXIN1, TMEM255A, SPDL1, LAMTOR3, DNAJC13, HRAS, APIP, PXN, ARAP1, SSH1, MBD1, ZNF142, FSD1L, MYO5C, GNPAT, MAPK10, TSSC4, RPL7L1, GRB7, NBPF9, PITRM1, RETREG3, C3orf18, AZIN2, GPATCH11, SMAD4, BPTF, EPS15L1, FAM76A, PLEKHA6, DHX33, USP8, USP21, KLHL8, PLEKHA4, ABLIM1, ZNF92, CFAP119, TM2D3, FLVCR1, DCPH1, WNK1, METTL25B, CYREN, TMEM53, ANKRD26, PTPN5, EFR3A, DOK1, TTLL12, HARS2, CEP164, CEP41, WNK2, PINX1, CENPE, KIF13A, WASHC5, POFUT2, SMAD5, ZCCHC14, SMAP1, EXD3, PWWP3A, IDI1, KIAA0319L, CEP95, NCOA5, NCOA1, TMEM184B, TRIM59, TBC1D31, PCM1, TRIM26, CARD19, TRAPPC12, SYCP2L, VCF1, CHD1L, GREB1L, QTRT2, IQSEC1, DMXL2, AZIN1, PDCD4, UBAP2, USP32, KIF13B, PLAGL1, TRPC1, FNBP4, CARD8, GUCD1, HOMEZ, CHD9, TPP2, LUC7L3, GTPBP10, PRR5, SUZ12, CADM1, PAK4, IST1, SOS1, ST3GAL2, EIF4H, DNALI1, PTS, PRKRIP1, TRAK2, MON2, SCMH1, RO60, POLE2, ACIN1, REPIN1, HMGXB4, BRD8, R3HDM1, ANK3, MOV10, HEG1, USP10, DCLRE1B, GLCCI1, IQCE, CRAMP1, CD151, ARHGEF12, RPRD2, ZFTA, MVK, TMEM263, CLASP2, GOLGA4, IFT54, SRPK2, INPP4A, ATG16L1, ARMC8, MRTFA, ZNF519, CCSER2, RTN2, FKBP7, CCNL1, TMTC3, RDH13, FBXL3, TENM4, NUMB, MEF2A, YTHDF3, TMEM234, PPHLN1, AKIP1, PDS5A, PPP3CB, MRPS28, SMG7, SLC66A2, BMP1, GRIP1, ZNF614, STPG1, PLEKHA3, SREK1, DPYSL4, LRRC27, NKAIN1, SHC1, CHKA, TPST1, TMEM126B, PPM1K, SUN1, HIPK3, SLC37A1, ECHDC1, CTC1, ATXN2, TIAL1, PTPN13, AP1G1, NME4, USP28, TMEM131, WDR86, CHAF1A, MTX3, GGA1, SLC25A25, TRMU, CLASP1, ZNF266, TOP6BL, AXIN2, ANKHD1-EIF4EBP3, SPOP, SPATS2L, KLHDC10, PXYLP1, TPD52, MECOM, CHD1, OCRL, SPTAN1, KCTD20, FAM222B, ZMYND8, ARID1B, CDK5, ANKRD13D, RAB1A, TSPOAP1, KIAA0408, ABHD6, PCMTD1, BLTP1, VAPB, HNRNPAB, MEIS2, NOL8, FAM227A, ATP9B, TASOR2, FAM131A, GOLGB1, PMS2, TOM1L1, NPIPA1, OXR1, MFF, CEP57, MAEA, PICALM, NBPF1, POLL, AGPAT5, PNPLA8, HPS5, ZNF608, ANKRD12, PLXNB2, LIG4, SFT2D2, GPRASP1, MOGS, PRR5-ARHGAP8, ARMC10, CDC16, UCKL1, ZNF76, SLC71A2, KIRREL2, CAMK2G, RBM10, SLMAP, CTNND1, HFM1, BLOC1S6, PGPEP1, MTUS1, ITGAE, EZH2, SUMF1, RHOT1, FRMD4A, KLHL24, GPR157, MCCC1, TBL1X, ARHGAP17, VEZT, SIRAL1, UBXN11, ZBTB43, MXD3, BRSK2, ZNF185, FGFR1OP2, NIPA1, THOC5, ESYT2, LEF1, RGMA, TENT4A, NUDT22, SFXN1, ZNF875, SLC35B3, CASTOR1, NCAPG2, ITGA2, CAPN15, CENPU, RANBP10, ADAMTS13, POGZ, ABCA1, AP1B1, B4GALT6, ELAVL2, JAKMIP2, TTI2, SIK3, RNF34, RPTOR, CPTP, HMMR, LARP4, MOSPD1, FAM13B, NSD3, BTN2A2, HYCC1, TIMMDC1, PTPMT1, SMN2, ARL1, NIN, PPP6R3, METTL13, TBC1D22B, PBX4, SRRT, DEMA1, PROSER1, APP, LRSAM1, HSD11B1L, SPRING1, RAB9A, OTUD3, ENTPD6, PARPBP, DDX42, TOP3B, NKD2, SLTM, MNMIP1, WAC, STIL, ACADSB, TEX30, ZNF146, SNAP47, KCTD17, NPHP4, ZFAND5, ACSF3, CLIP1, SNAP23, PARG, SALL4, BCLAF1, DNMT3B, GOLGA3, BCORL1, PLEKHM1, DNAAF9, SIPA1L1, PCGF6, CEP43, IPO11, PRMT9, CDC14B, RLIG1, ZCCHC10, LEMD1, ISLR2, TNIK, CASP3, C19orf12, LIN9, CPLANE2, CPT1B, SLC33A1, SNRNP70, ZNF43, ECD, CUL2, AHDC1, KIF21A, TAF1, LRRC42, SULF1, EGLN1, PIK3C2A, ZNF584, LSS, CASP6, ZNF568, OSTM1, MRPL16, KANSL2, TFPI, LRRC49, ZNF275, AFAP1, MARK2, ZGRF1, MAGI1, CLCN3, KIF23, SLC37A4, HDAC7, RPAIN, CMC2, GTF2H3, RWDD3, HMGCL, ZNF75A, UBN1, HMGCS1, BCL2L13, POMT1, RBM23, ATP6V1H, DEDD2, QRICH1, ERLEC1, PAAF1, ZNF644, TFIP11, UBE2J2, NSUN3, NGLY1, AUTS2, ARHGEF40, SYNRG, AURKA, GPR176, ATF2, METTL5, IMPA2, GPSM2, PMM2, EML4, MAZ, IP6K1, RBIS, ROGDI, NUP42, CTNS, FNTA, METTL22, ZNF140, DENND6B, TCF20, STRN3, TTC3, HECTD1, GEMIN6, CD200, WASHC4, TENM3, HYLS1, TPD52L2, TIA1, AKAP8L, MYO18A, FERMT2, MTF2, IFT56, FAM168A, MEAF6, ASCC2, MED31, PRKAA2, BYSL, SLC4A7, STAG2, RWDD1, PLAG1, AFDN, LRIF1, DNAAF11, LMAN2L, PARD3, KAT5, SPOUT1, SYNGAP1, NVL, WDR11, RBM4B, APEH, ZNF786, PEX3, PUF60, EDEM3, MARCHF8, NPHP3, ZNF516, DAPK1, SEC13, NUDT9, ANKLE2, BANP, ACSF2, IGF2BP2, ACTR3B, PLEKHB2, MTDH, RBM5, RSPO1, CHGA, NEK3, FAM114A1, MYEF2, DNMT3A, PHF8, PPFIA4, FMNL3, ZFYVE16, PTPN4, WDR90, BRPF3, ENOSF1, NT5C2, OXNAD1, SNAPIN, PHLPP2, RUFY1, PCGF2, ATR, CLK4, N4BP1, CES2, CCDC92, TMEM134, PPP4R3A, SUGP1, MADD, TP53INP1, GPCPD1, SPATA7, ELP3, GIPC1, COP1, ZNF880, PKD2, GOLT1B, MRPL43, RBM25, VPS26C, BRD1, SAMD4B, CREB1, SLC38A2, EPHA2, PIEZO2, HERPUD2, RPS6KC1, RERE, TMEM165, ECT2, DNASE1, EYA4, DDX31, ZNF664, GTF2H2C, MAPKAPK5, ANKIB1, TSPAN11, TEPSIN, INTS9, ADGRA1, FBXO16, TRIM35, SMAD2, DCUN1D5, KCTD6, CCDC138, GYG2, RCOR3, C2orf15, ARNT, MTMR3, IRF2, ACBD5, DHX34, ERBB2, CSPP1, ADPGK, USP15, TRDMT1, HSF2, DYRK4, NCOR2, GCNT1, ARHGEF1, ELMOD3
Column: 41467_2025_64063_MOESM6_ESM.xlsx-ZMYND11_het_KO_NSCs_DAS_events-geneSymbol

Genes (17): AGRN, RTN2, OBSCN, ABI2, SUPT20H, MYH10, NEK3, L1CAM, ANK3, MEAF6, EVI5L, ARHGEF10L, AP1G1, ECT2, CDCA7L, EPB41L1, CEP83
Column: 41467_2025_64063_MOESM6_ESM.xlsx-Class_I_mutant_NSCs_DAS_events-GeneID; 41467_2025_64063_MOESM6_ESM.xlsx-Class_I_mutant_NSCs_DAS_events-geneSymbol

Genes (11): KDM5B, ASH1L, UMOD, KMT2A, RELN, KMT5B, CHD8, DEAF1, DYRK1A, ASXL3, CUL3
Column: 41467_2025_64063_MOESM7_ESM.xlsx-Class_I_II_mutant_clones-Name

Genes (193): SIPA1L1, PPP3CC, ALG8, FERMT2, MPP3, CNTFR, SEMA6D, ARHGEF40, KIF21A, APLP2, FLOT2, MFNG, PACSIN2, FLRT3, FBXL4, WIPI2, TPST1, JAKMIP2, DDX46, CTNND1, FHOD3, SYNGAP1, SENP7, ZNF329, GOLIM4, CREB1, LMTK1, BRD8, CCNL2, MON2, EML4, HECTD1, CD74, ZDHHC20, TENM3, PFKL, CPTP, P3H3, MMS19, DNAAF11, AP1G1, MEAF6, SAAL1, STAU2, SLC15A4, FRMD4A, CLTB, DONSON, FSD1L, PPP3CB, SPRING1, PLEKHB2, SLC36A4, FKBP7, NCAM1, DTNB, SYNRG, CTTN, MYO18A, TRIM5, KATNAL2, IFT122, NCOR2, PBX1, NEO1, ZFAND3, DENND6B, KARS1, SNAP23, TOP6BL, L1CAM, AGTPBP1, PPFIA1, SLC9A7, PUM2, GLMP, TBC1D22A, PAK4, ANK3, CHID1, GORAB, CERS6, EPB41L3, CHD6, ACAD10, ACBD5, DLG1, ZGRF1, CBR4, PPOX, WDR11, TCF20, PDLIM5, STYXL1, SSBP2, TCERG1, KALRN, EHBP1, ATP6V0A1, GPBP1, ABLIM1, GIPC1, ATP11C, SUN1, CACNB1, AFAP1, ABRAXAS1, AGAP3, PPFIA4, APBB2, MANBA, MSL1, LTBP1, KIF1B, ATG13, ZFTA, CLASP1, SULT4A1, CRTC2, GPRASP1, ARRB1, ZMYM5, AP1B1, MARK2, TMEM126B, ARL13B, MAGI1, ORC4, KIDINS220, ACAP2, PHF21B, ARAP1, APP, DCTN4, HYCC1, DCTN1, PTK2, DST, SPTAN1, EML1, NAV1, ST7L, JAG2, SLC25A25, FAM168A, FNIP2, ELAVL2, REPS1, C2CD5, CLASP2, EZH2, NCAPG2, GIT2, ABI2, UBE2K, KIF21B, AFDN, MAPK9, ZSCAN29, KIAA0319L, MADD, EXOSC1, ATF2, TNRC18, LRCH3, ABI1, TENM4, NF1, PNPT1, SPIDR, NPHP4, TMEM38B, PLEKHG4B, LSAMP, TM7SF3, DMTN, CACNA1G, TACC2, MSI1, ODF2, PPFIA3, UAP1, SLC35B3, PTPRD, RMP64, GGA1, TCF12, REEP6, FIBP, EBPL, ARL4A, SCARF2, VWA3A
Column: 41467_2025_64063_MOESM11_ESM.xlsx-Figure_4-Figure_4f

Genes (114): KHDRBS2, LRRCC1, BTN2A2, PLEKHG3, STX2, CHID1, ZNF461, CD47, POLL, GYG2, RNF146, DNM1L, TIAL1, SPECC1, LRIF1, HGSNAT, LRRC37B, SULF1, POLR2D, DIS3, RNF175, EPB41, MYEF2, EME2, NFASC, ASB8, PLEKHA1, TTC14, GINS1, AKT1, TOX2, USP47, NPHP4, GALNS, CTDP1, MBD1, CPLANE2, MRPS28, NOL8, CDC14B, CUX2, AFTPH, NUDT9, MAP2, DZIP3, CHPF2, SYNRG, NECAB2, TJAP1, TMEM263, FMNL3, DHRSX, EHMT2, SNRPA1, NKAIN1, MAPKAP1, TM2D3, TSPAN11, PDCD4, ZNF584, MRPL32, DCUN1D2, CEP83, ZNF266, EDEM3, ZNF559-ZNF177, SALL4, RAI14, KHDRBS3, ZFAND3, CLYBL, KCTD6, AXIN2, RBM39, UBE2K, RSPH4A, ACAD10, ASPSCR1, FBN3, SLMAP, DDX42, ANKLE2, ENOX2, SPATA6, SENP6, EXOC1, PIAS2, NPHP3, RBM5, PLOD2, CASK, ODAD4, CCDC157, BBC3, PCM1, IGF2BP2, NCOA5, SLC25A36, HNRNPDL, OSTM1, GAK, PITRM1, SEC16A, DYNC1I2, GPSM2, HERPUD2, LRRFIP2, PYROXD2, ZNF568, TCFL5, RASSF4, PTPRS, CRYL1, CARF
Column: 41467_2025_64063_MOESM11_ESM.xlsx-Figure_4-Unnamed_41

Genes (44): VCF1, PBRM1, BIN1, ARHGEF7, KIF21A, TRAPPC6A, FBXO38, RBM10, LUC7L, EPB41L1, ITGAE, EXOSC9, PPM1K, PACRGL, BPTF, RUFY1, PPIP5K2, CLSTN1, SEC24C, ARID1B, FAN1, SETD5, CASTOR1, ZNF195, ISCU, FLNA, HIPK3, RFX3, WAC, EVI5, RSRC2, CSNK1G3, RELCH, DMWD, ADNP, DGUOK, AKAP11, DEDD2, MEGF8, SYNE2, SLC66A2, PMM2, TPP2, TRIP12
Column: 41467_2025_64063_MOESM11_ESM.xlsx-Figure_4-Unnamed_46

Genes (100): ACAP2, TRIM35, DICER1, TMEM135, KTN1, CAPN7, MECOM, ADAM23, DEF8, KIF13A, NUMB, TMTC3, NCOA2, SLC66A2, RNF34, MAP3K7, EFNA5, NUP42, PDCD10, MYL6, CEMIP2, ATP11A, GNG2, SENP6, BAZ2B, CDK5, RBM25, TRIM37, PLEKHM1, CENPK, TENM4, ZNF608, VPS41, KLHL24, ODF2, ARID1B, PTPN13, MMAB, ADGRA1, DOK1, CARD19, PXDN, RBIS, FAM171A1, HEATR5B, CAPRIN2, C20orf96, TPCN2, SNAP47, DNAAF11, SAXO4, EXD2, SETD5, CDCA7L, DNAH1, NOTCH3, PIGG, NIPBL, EIF4G1, PRKDC, FLOT2, REPIN1, SSC4D, AKAP8L, SLC41A3, ITGA2, SPDL1, ZNF519, SYTL2, GPBP1L1, IFT172, FAM222B, DAPK1, ST3GAL2, WASHC3, SAP30L, NGLY1, TNNT1, FAM13B, PTPRD, CHD9, PGPEP1, FBLN7, SULF1, CENPE, SUPT3H, EGF, RNF38, TTLL12, EPB41L3, LEMD1, TIA1, PER3, WASHC5, ZNF584, KCTD20, SEC13, DNM2, TMEM131, BCLAF1
Column: 41467_2025_64063_MOESM11_ESM.xlsx-Figure_4-Unnamed_51

Genes (9): MEAF6, GIT2, ATP6V0A1, CLTB, NEO1, CLASP2, ABI2, SYNGAP1, CTTN
Column: 41467_2025_64063_MOESM11_ESM.xlsx-Figure_5-Figure_5e

Genes (10): EVI5L, AGRN, EPB41L1, ARHGEF10L, ABI2, ANK3, RTN2, AP1G1, L1CAM, MEAF6
Column: 41467_2025_64063_MOESM11_ESM.xlsx-Figure_6-Figure_6e

Genes (18): OTX2, SOX1, MIXL1, GBX2, SIX1, HOXB4, TBXT, FOXF1, FOXA1, CDX2, SOX10, SOX17, TFAP2A, HHEX, MESP1, HAND1, FOXG1, ISL1
Column: 41467_2025_64063_MOESM11_ESM.xlsx-Figure_S6-Figure_S6e

Genes (163): SLTM, MADD, SPRING1, CDC14B, AXIN1, CLASP2, ATG16L1, GLCCI1, FRMD4A, MARK2, MOV10, KIAA0319L, PPFIA4, GOLGA4, TNRC6C, TMEM255A, DENND6B, EPS15L1, MGRN1, GRB7, TNIK, GIGYF2, CC2D1B, APP, FERMT2, ABI1, THNSL2, ABLIM1, NCOR2, ZGRF1, DCTN4, GIPC1, ABI2, HECTD1, EXOC7, SPOP, AP1G1, OCRL, ZFAND5, CREB1, ATF2, UAP1, ITSN1, CES2, CCSER2, ATP9B, ANK3, AZIN1, TPST1, SNAP23, KDM4C, DNALI1, PLEKHB2, RIF1, MEAF6, PUM2, AP1B1, SIPA1L1, SLC37A4, SVIL, APEH, CD200, ABHD18, SLC35B3, ARAP1, CPT1B, CCNL1, KIF21A, SUN1, DHX33, CERT1, MON2, SYNRG, FKBP7, JAKMIP2, TMEM184B, PPHLN1, ZFTA, FSD1L, PUF60, GPBP1, MAPK10, PIEZO2, ZNF76, TENM4, ENTPD6, CHID1, PARPBP, MAPKAPK5, TCERG1, MANBA, ATXN2, GRIP1, TMEM126B, EML1, KTN1, EZH2, SMAP1, KCTD17, CADM1, HRAS, FEZ2, RWDD1, AFAP1, PDPR, IQSEC1, HYCC1, IFT56, ZNF75A, PLEKHA6, SPTAN1, TCF20, NCAPG2, CPTP, ARL4A, NEURL4, SRPK2, MLLT10, METTL25B, ELAVL2, ANKRD13D, MEGF6, UCHL5, MAGI1, USP28, MYO18A, ACBD5, PAK4, FAM168A, SYNGAP1, TFPI, FHOD3, TNRC18, TPD52, SCARF2, KALRN, CLASP1, MTX3, TENM3, ANKRD12, PICALM, CLIP1, MTMR14, INTS9, SLC25A25, AFDN, PXN, PPP3CB, EML4, NEK3, RTN2, CHGA, RHOT1, TBC1D5, BLTP1, YLPM1, PCMTD1, GGA1, BRD8, WDR11, OXR1, MRPL43, CTNND1
Column: 41467_2025_64063_MOESM11_ESM.xlsx-Figure_S10-Figure_S10h

Genes (192): SEC16A, ZCCHC14, WDR35, PWWP3A, SPOUT1, NOL8, RAI14, EPHA2, ZNF266, U2SURP, PITRM1, CTC1, KIRREL2, IP6K1, TMEM234, NAXD, CRELD1, PTPN4, PCGF2, RPS6KC1, CFAP119, RCOR3, HDAC7, ODAD4, BTN2A2, FAM53B, ZBTB43, VAPB, TMEM263, HMGXB4, ECD, KCTD6, PTPMT1, BANP, ARMC8, CEP43, HERPUD2, RBM4B, GTPBP10, GOLT1B, DEMA1, TIAL1, MRPS28, CLHC1, PRR5-ARHGAP8, GYG2, SLC25A36, TBC1D22B, STRN3, AXIN2, MPDZ, YTHDF3, NCOA1, FMNL3, DAPK1, PLEKHG3, ZCCHC10, POFUT2, SRRT, CLK4, FBXL3, NKD2, RGMA, CHPF2, TOP3B, RANBP10, OTUD3, ZNF644, UBXN11, GPR157, DYRK1A, DNMT3B, CHID1, ARAP1, TM2D3, CPLANE2, EXD3, RDH13, MAGOHB, WDR90, RBM39, PDSS1, EFR3A, CENPE, KMT2E, MTMR14, EXOC1, RO60, BRD1, TCOF1, MTF2, SLC4A7, NUDT9, TAPT1, ZNF786, AURKA, SALL4, CCDC157, WASHC4, STPG1, EDEM3, AZIN2, DDX42, RASSF4, NIN, KLHDC8A, DNMT3A, MBD1, BRSK2, CMC2, ANKIB1, HNRNPAB, POMT1, ZFYVE16, SLC38A2, SPATA7, ZNF512, TEPSIN, ISLR2, SLC33A1, UCKL1, N4BP1, SLC37A1, DCLRE1B, QRICH1, ZNF638, OSTM1, SLC71A2, TASOR2, HEG1, GPSM2, KMT2D, FBRS, TJAP1, IGF2BP2, UBAP2, NCOA5, ZNF875, SHPRH, PRKD3, GOLGB1, NKAIN1, CDC16, ANKHD1-EIF4EBP3, ZNF584, AUTS2, ABCA1, MAEA, PPP4R3A, MRPL16, RUFY1, LRIF1, POP5, ZNF558, SYCP2L, ABCD4, HFM1, ZNF568, NSG1, ZNF680, CENPO, DCPH1, ZNF146, CAPN7, TSPAN11, WDR86, BYSL, WNK2, DCUN1D5, RBM5, B4GALT6, RSPO1, TBL1X, DLGAP5, PTPN5, SYNRG, ARHGEF7, C19orf12, PCM1, TENT4A, RFX2, SIM2, INPP4A, PHLPP2, ANKLE2, CUL2, C3orf18, PRR5, ENTREP3, SFT2D2, UBN1, POLL
Column: 41467_2025_64063_MOESM11_ESM.xlsx-Figure_S10-Unnamed_30

Genes (194): GSTO2, SIRAL1, ZNF275, BCORL1, PTPN13, RBM10, GCLM, UBP1, PDS5A, FNBP4, SMAD2, BRPF3, CD151, NLRX1, FGFR1OP2, CASP3, TMEM134, SUZ12, MED31, ARHGEF12, SMAD4, TTI2, METTL5, GCNT1, HMGCL, TP53INP1, RWDD3, MEF2A, TRAK2, CLCN3, DYRK4, ZNF256, DNMT3B, CHD1, BCL2L13, IMPA2, FAM13C, ARID1B, MTMR2, ABHD6, SPATS2L, TMEM165, PDE6B, IRF2, CDC16, FBXW11, NADSYN1, RPAIN, SMPDL3A, HNRNPD, NPHP3, PPM1K, ZMYND8, MOSPD1, GBA2, DEDD2, PRMT9, MTDH, DYNC2I1, MNMIP1, ATP6V1H, CHD1L, BCL9L, NIPA1, ARHGEF1, COP1, MYO5C, GEMIN6, MCCC1, SMG7, PACRGL, AFF4, NBPF9, PACSIN2, KAT5, ARHGAP39, GINS1, ERLEC1, CASP6, BANP, GATAD2A, TEX30, WAC, ERBB2, CHST11, FAM114A1, RLIG1, MVK, UBE2B, RPRD2, CEP164, CAPN7, IFT54, FNTA, CASTOR1, TRMU, NVL, ADNP, SOS1, PRKRIP1, HPS5, PPP4R1, TNRC6C, TPD52L2, FBXO16, METTL22, DDX31, SEC24C, TRAPPC12, PXYLP1, RSRC2, ELMOD3, TMEM53, LIN9, SLTM, SFXN1, ANKRD17, MRNIP, SIK3, ZNF711, ARHGAP12, NUMB, MTMR3, SHF, KIF23, ZMIZ1, IQCE, ZNF140, LZTR1, RBM23, TRIM59, CHAF1A, ZNF708, EPB41L3, ELP3, DDX19B, HARS2, R3HDM1, KIF13B, IKBIP, RETREG3, CAMK2G, IPO9, TPP2, SMAD5, CENPU, ZNF195, SENP5, PMM2, PPP6R3, DNASE1, NSUN3, PROSER1, BLOC1S6, CARD8, BPTF, KLHDC10, HIPK3, ZCCHC10, AKIP1, OXNAD1, MAD2L2, TIMMDC1, ACADSB, PNPLA8, CYREN, ARHGAP17, SBF1, TBC1D31, ZNF26, EYA4, MAP3K3, MAP7D1, VEZT, ROGDI, VPS26C, HYLS1, ARNT, PKD2, PLEKHA4, SNAPIN, PHF8, WNK1, TACC2, VCF1, CTNS, APIP, FAM76A, NCALD, RAB1A, ITGAE, UBE2J2, ENOSF1, ZNF516
Column: 41467_2025_64063_MOESM11_ESM.xlsx-Figure_S10-Unnamed_35

Genes (181): TAF1, ARL1, LEF1, LRRC42, MYEF2, FAM227A, YIPF1, ACSF3, TMTC3, PDCD4, POGZ, ACSF2, MIX23, NVL, ZFPM1, ZNF148, PARD3, POLG, C2orf15, GPR176, TFIP11, PRKAA2, BCL9L, MEIS2, AHDC1, PTS, LAMTOR3, SAXO4, MECOM, GTF2H3, ACIN1, RNF34, CCDC92, SH2B1, DOK1, NUMB, SCMH1, STIL, MTUS1, REPIN1, LRRC49, ZNF185, GPBP1L1, RBM5, MXD3, GOLGA3, STAG2, CEP95, NGLY1, CD200, NSD3, LRRC27, MFF, PLEKHM1, PAN3, POLD1, TIA1, FGD4, WNK1, FLVCR1, CDK5, TTLL12, FZD3, TRDMT1, PIK3C2A, CAPN15, HMMR, SHC1, ZNF507, ECT2, SAMD4B, KIF23, GPCPD1, GNPAT, SPDL1, PRSS27, WASHC5, DMXL2, TSPOAP1, DNAJC13, PBX4, UCHL5, SULF1, PINX1, PLAGL1, ZNF142, LRP12, AKR1A1, AUTS2, HSF2, ESYT2, RPTOR, THOC5, USP32, ZNF821, KANSL2, RUFY1, PMS2, CCDC138, ZNF138, ANO6, USP15, METTL13, CARD19, BCLAF1, SLC66A2, VAPB, PDCD10, SSH1, TRPC1, NUP42, DPYSL4, NOTCH3, LSS, BMP1, ANKRD26, LRSAM1, ZNF268, IDE, IPO11, ST3GAL2, PARG, PLAG1, CENPE, ADAMTS13, KLHL24, HMGCS1, HIRIP3, ARL13B, CHD9, LMAN2L, IFT88, ACTR3B, KIF13A, LEMD1, KCTD20, FAM13B, SUPT20H, ZNF880, GREB1L, POLE2, ZNF519, ATR, UBE2A, ZNF584, FAM222B, TOP6BL, PGPEP1, RERE, AGPAT5, TMEM131, CEP41, USP28, DNAAF11, DNAAF9, SLMAP, ITGA2, BRSK2, RBIS, WAC, RBM25, RIF1, SEC13, AKAP8L, TRIM35, ADGRA1, CRAMP1, TAPT1, SUGP1, ECHDC1, ZNF614, PEX3, MRTFA, LUC7L3, MRPS18C, SREK1, C3orf18, GPATCH11, CEP57, RAB9A, ARMC10
Column: 41467_2025_64063_MOESM11_ESM.xlsx-Figure_S10-Unnamed_40

Paper: PMC12511308
